Paper: PMC10103646
Gene lists read by software from the paper's tables and supplementary files (Rummagene). Names were converted to human gene symbols, whatever the organism studied; row order is not kept.

Column: Data_Sheet_1.xlsx-Table_S4-Unnamed_4
Caption: from five different counties/cities (Dulan, Golmud, Mangya, Wulan, and Dachaidan) in the Qaidam Basin (**Supplementary Table 1**)  Click here for additional data file
Genes (1553): TRAPPC6A, NFKB1, VPS37B, FBF1, HMGA1, RNF138, RACK1, SORBS1, ZBTB3, MED24, CDK2AP1, MOSPD3, ANKS1A, IFRD2, RHOQ, TNIP1, ADAMTSL4, MCC, MACF1, CCDC163, UBE2C, FOSL2, EPHX3, CEP112, ARMC10, RALA, ANAPC11, FXR1, GNA12, CWF19L1, BOC, IL6R, ELP5, KLC2, ZNF639, S100A16, UBTF, CSAD, LIN7C, MEF2D, PRR12, SBK3, CHD6, KMT5A, ERGIC1, HYAL2, PC, SLC25A40, IFNGR1, SSC5D, NMNAT2, RPS2, LIN28A, BCKDK, SAP30BP, RHOF, IL3RA, FMNL2, BRI3, KCTD11, HYAL3, DSCC1, ACO2, TOM1, FLNB, RBM23, MYO1F, ATP5F1A, GNAS, CST6, MLH3, CAMK2G, GFER, MISP3, ADGRB1, SPSB2, DDIT3, WBP2, KNDC1, PHF19, ATAT1, SYT2, HEY2, NOL9, RPS11, AP2S1, CDK6, IGFBP4, ZNF462, PRMT1, TNRC6C, LTO1, PSME1, EIF3K, NAA80, TMX2, ST6GALNAC4, TTC32, PLEKHA5, SPTBN4, ZNF436, IMPA2, PHKG2, FBXL19, EMP1, PPP1R12B, SYNGR3, POLE2, AGBL1, GABARAP, DHX16, PER1, ZBTB20, PLAU, CBR3, POLR2E, RPF1, MPIG6B, MGRN1, HMBOX1, DDIT4, EFNA1, PMVK, NCDN, SPAG7, NXF1, WWTR1, SYF2, TLN1, TOB2, PHF12, TRAF6, PCDH9, COQ8B, TANC2, GSTCD, IQGAP1, RPRD2, SEMA4C, U2AF1L4, ACYP1, MEGF9, ARL6IP5, H1-3, ROM1, NR1D1, PHLDB1, FSCN3, CHD9, CELSR2, KPNA3, TTC3, PRRC2A, SUPT5H, SYNGAP1, ZNF521, BHLHE40, MAML3, KLF7, EEF2K, PHF2, PMPCA, CYP11B1, SFN, TPM4, ANKRD6, WIPI1, RNF212B, IFT122, CHD1, GADD45B, EXOC1, COG8, SPSB1, NHERF2, ETF1, FITM1, SOX12, TGFB2, RRN3, RASIP1, RRBP1, PRDM1, BICRAL, SLC44A2, DPYSL4, BCL7B, KCNT1, PARD3, LDLRAP1, DDX56, STAT6, PSME2, SLC6A18, VMA22, TET3, NIFK, ZCCHC14, CTSW, SWI5, NUDC, SHKBP1, CCDC61, GLB1L, ACO1, NLGN2, RNF41, AURKB, PPP1R13L, GIPC1, BRICD5, FUZ, ADAMTS2, TM2D3, HOMEZ, FBRS, SLC43A2, MLLT10, MRPS18B, POLG2, TMEM132B, TSTD1, ADGRB3, CPSF7, DGAT1, SLC44A3, PARP6, PSMD5, NDUFB6, NPAS1, AGMAT, RAB12, AJUBA, MAP3K12, IRF2, PDZD7, TNFRSF1A, TMEM50A, ZFP36L2, PTPRU, ATF4, RPL27A, HSPA1A, CATSPER1, WIPF2, ZNF865, CMAS, ZC3H4, TMEM179B, SNRPA, TMEM95, ENG, PACS1, BEST4, NCOR2, TCF7L2, BCL2L2, CTIF, NAV2, PDLIM1, HNRNPH1, NRXN1, MED29, GPN2, PLPPR2, IMMP2L, ARPP19, PCBP2, PTPA, YIF1A, UBE2O, UTP20, VAMP2, CNTNAP4, PAFAH1B3, MYCBP2, UQCRB, CRKL, EHBP1L1, PLXNA1, MOB2, GNG5, IL11RA, MCM9, NTMT1, MEIS1, NUDT15, BRMS1, PLEKHH3, UEVLD, SLC35E4, FXYD1, NFKBIL1, RNASEH2C, PRADC1, RPS6KA1, FAM89B, USP5, NFKBIE, FAIM2, RPP21, CAPZB, HEXIM1, RAB17, CPT1C, NTM, SLC35B2, FES, RPL7, S100A4, SLC25A19, EHMT2, STUB1, GIGYF1, RTN2, MAT2B, TELO2, DNAJB1, FIBP, SNX27, SIN3A, EGR2, TLCD5, SSBP4, PACSIN2, NR2F2, IRF2BPL, MINK1, DCUN1D4, KCNQ1, KIRREL3, IGSF9, TRAF1, KCNJ10, ITGA5, LDLR, IGF2BP3, IER3, DHDDS, S100A3, MXRA7, CHST1, LBHD1, CDK2, EPB41L4A, ORAI3, VASP, PLSCR3, WNT5A, NR1H3, P4HB, ZNF593, CEP162, SF3B2, ESPL1, ZNRD2, ACVR1, ZNF688, CYB561D2, PTPRF, CENPV, RSPH6A, PA2G4, PRR3, CDKN1B, TUBB, LSM4, WDR25, SETDB1, MYH9, PIGP, COXFA4L2, FBXO36, PFDN6, VARS1, ZBTB18, SCYL1, PIK3IP1, WRN, MIDN, COX20, NAB2, TRIM41, SLC30A2, CHCHD7, PGM3, NISCH, COX8A, ST18, SYBU, TUBA4A, YPEL2, SERTAD4, LTBP3, SLC39A7, ORAI1, ACP2, LY6G6C, KLC1, KLF6, TLR10, ZBTB12, EFEMP2, BAHCC1, MARVELD1, YWHAH, USP16, SAE1, SERTAD2, GSN, RAB4B, GSC2, LARP4B, UQCC3, YBX3, SPRED3, B4GAT1, TSPAN31, DISC1, LRFN3, TKT, PCK2, MMP14, SCAMP3, HSPB6, PROCA1, SLC17A7, CATSPER4, TMED4, GSTT4, PRKD2, BRSK2, S100A1, DPYSL2, CYTH1, AP2A1, LY6G5B, GADD45A, KBTBD11, MEPCE, CDK4, TYSND1, MEX3A, PHF23, TMEM115, STX17, PPP1R35, TRIR, MUS81, YPEL4, SCYL3, MTAP, SLC22A17, NFIA, KLHL32, PLEKHG6, SELENON, ITPKB, HMGN2, TFR2, SLC9A1, RNF150, SOX4, SCNN1A, NFE2L2, FOSL1, TRMT1, DGCR8, RNF121, ACTB, OAZ2, SRSF2, ZMYND10, SH3PXD2A, NEMP1, NDST1, PHB2, FAM178B, SCARB1, HECW2, ARRDC5, ACBD4, IER2, CNPY4, ERBB3, ACIN1, TAF13, ZC3H10, HNRNPA3, KDF1, ZNF703, RASSF1, SYNPO2, ENSA, AIF1, DEPTOR, PSMD8, ACADVL, CACNA1C, KAT2B, CSNK2B, ADAMTSL5, NT5C3A, COPZ1, LHX4, FRMD8, CAMTA2, ERAL1, RAC1, TPM3, NOL4, PIK3R1, MTERF3, FBXO32, TPR, GLUD1, SRSF9, GPATCH3, GALNT17, LMNA, FGGY, UBE3B, LOXL3, GALNT7, SF3A1, FAM53B, PPP4C, ITGB7, ZC3H7A, CLDN7, KIF1A, MAP3K11, CYB561, RNF5, NAIF1, STX1B, SGSM2, DOK1, LGALS2, SEMA3F, PPP1R3E, ESYT1, PKM, NEK9, EGLN2, NAPEPLD, GTSE1, SHISA9, MTA2, TPCN2, ATF6B, MUC6, TMEM223, COPG1, BACH2, RXRA, GRWD1, NKIRAS2, TMEM269, ZBTB7B, GFRA2, SMAD3, ZC2HC1C, DLGAP4, SF1, GNG12, REV1, TRIP12, ALAD, FCGRT, INTS5, TBC1D24, GABPB2, ETNK1, GATA3, FCAR, B3GAT3, VPS33B, SMARCC2, BCL11A, TRPC1, A4GALT, AGER, SDK2, TBX6, FKBPL, AGPAT1, POP7, RGL2, PLEKHF2, SLC37A3, ACTN4, POC1A, AHCYL1, NOTCH3, TJP1, VMP1, PAF1, RNF40, MAU2, SLC50A1, SLC16A13, NGFR, MAP3K6, PPP2R3C, TRIM63, DESI2, PSENEN, KCNK7, XXYLT1, YWHAE, USP36, SORCS2, MYADM, RANBP3, NDUFB10, IL1RAP, ARCN1, TACR1, CROCC2, PRMT5, S100A11, SRSF1, TEX35, SFTPC, ST6GALNAC6, LRRN4CL, PCOLCE, DNAJC7, SYTL1, ISG20L2, NAXD, RAB26, MAP3K3, GNG3, IL1R1, KMT2E, EBF1, NEK8, TFAP2A, WDR74, GPR19, PLCD3, PRRT1, HNRNPA1, EPOP, MUC2, EFNA5, CNNM4, EXTL1, ARL8B, IPO11, STAT3, SGK1, MSL2, ARHGAP10, ZNF689, ARID2, BAIAP2, PKD1L2, PHF5A, TMEM222, ARRDC3, TLE4, TNRC18, EXT1, SMARCD2, ZFHX2, LEPROT, STK24, FNDC3B, SERP1, TAF6L, IFIT5, HSPBP1, HEG1, TMEM185B, CASZ1, RAB35, ZNF683, GPS2, LAMTOR2, ALDH16A1, PFDN5, ZNF536, CIROP, HLF, SAP30L, MAP2, CFAP77, BMF, LONP1, TOB1, ARHGAP17, THRA, TARBP2, CD68, SRGAP2, CAPG, CBLB, ITPRIP, INPP5B, FOXO1, TSC2, AVPI1, PRPF40B, SENP6, BRSK1, MCCD1, PLEKHG5, FAM110D, CTNND1, PPM1D, SSPN, TRAPPC9, H1-4, TNK1, TMEM70, LMO4, MICALL1, DENND2B, ACVR1B, SNRNP70, CAVIN1, ITPR1, BNIPL, FNIP2, SERTAD3, MYL6, CIRBP, GPR4, PNKP, YIF1B, CYP27B1, TXLNA, ATG7, FBXO42, TNS4, PLEKHG2, SPON2, MBNL2, PRORP, RREB1, CYB5R3, CEP63, MIA, TSNARE1, FLOT1, CLMN, INCENP, BRD4, METTL23, FPGS, PTPRJ, KNSTRN, PRR19, NHSL3, DOCK4, PGP, ATXN7L1, DACT3, RNF31, FAM171A1, CCAR2, CCNL2, EEF1G, MCF2L, RAB2B, CARM1, ATP6V0B, FUT1, ZHX2, RABEPK, RASAL3, LYL1, RAPGEFL1, GNE, JAKMIP3, ZHX1, NET1, OXA1L, ADAM9, NOP53, GANAB, TSGA10IP, GJD3, RAB37, H2AC6, BAG6, PSMD6, NFIX, KLHL7, PDZD2, SLC25A36, LRP10, MTCL2, MIER2, SPRY2, DUSP16, INO80B, VEGFA, KAT8, LMF1, PYM1, SSBP2, FCN3, SEZ6, AP5B1, PSMD3, HES7, DDX39B, PSRC1, SHISA7, RTN3, PRDM2, HES1, ITGB5, ZDHHC18, VPS13A, SETD1A, PYGO2, PRRC1, SIPA1, SLC2A4, RPL28, NXPE3, WDR27, FLOT2, FAM222B, NPW, TXNDC11, RBFOX1, MAN1C1, ATN1, RAB5B, RPP14, DNAJB12, CIC, BCL6, EEF1AKMT2, HMGB2, SPMIP1, CNOT12, SSH2, PMEL, HNRNPU, PPFIBP2, EML3, TIMM17A, EMG1, MAF, TBL3, AGAP2, HSPA1L, WDR37, TPI1, ZNF598, BCL2L12, ELAC1, LARP1, CERS2, BOLL, SIRT4, IDH2, CELF1, TXNRD2, NXN, TTC7A, EIF2A, EPS8, CPNE9, TNFAIP8, MLLT11, TRIM65, LDB1, HYAL1, H1-2, PFKP, TMEM140, UBXN1, MEIS2, SMARCA2, TMED10, STX18, RPS16, PTCH1, EXD3, ANXA9, BMI1, DYNLRB1, GSTO2, DBP, BAHD1, TTC9C, CUEDC2, COL20A1, DDX5, MIEN1, PIH1D1, FLAD1, MCPH1, PWWP2A, MIEF1, SENP3, SNAPIN, NR1H2, LRP1, TEAD1, MSL1, DENND10, SLC12A9, JARID2, SHB, BHLHE41, TNFSF13, HR, PABPC1, CCR7, ZBTB38, MLLT6, MDC1, GMPS, GCSH, STMN1, PTMA, CCDC85B, IGF1, EMC9, HEXIM2, DLG4, KHDRBS3, SKI, SMAD7, ZBTB7A, GATAD2A, TTC21A, UBTD1, KRTCAP2, TUT1, PLD3, NRTN, FYN, ELOC, ZNF524, SPTSSA, MACO1, HSP90AB1, PHF21A, VEZF1, CASP3, ARHGEF11, TLE5, EGFLAM, TMPRSS11D, GOLGA2, GNG8, CCT8, H1-1, BBX, DHPS, ARMC7, DUSP4, RTKN, H2BC3, BRIX1, PPM1N, ZSWIM4, OPRL1, COL14A1, ANKZF1, ESS2, BORCS6, HIC2, N4BP2L2, RIN1, APOM, SCAF1, CD164L2, WBP1, GNPTAB, TSHZ3, ZNRF3, ELK3, PFN1, TTC38, SCMH1, IQSEC1, CA9, UPF1, CRAT, ZBTB17, GJC3, NTAN1, GALT, TNPO2, CCSER1, AKT1S1, ATXN7L3, EVI5L, ENO1, PSEN1, PPP1R7, ASAP1, H2AZ2, LTBP4, ACOT13, H2BC14, NXPH4, THAP1, NT5C, TK1, TMEM256, ECI1, PYGL, RPL23A, PXYLP1, GSTT1, CAST, TAF6, ZNF385A, SUN1, WDR47, RPL13A, JMJD8, MTMR4, GPANK1, KAT5, H1-0, LPIN3, PLEKHO1, STX5, MB21D2, KLF13, RAB34, MICAL3, NCR3, CDKN2D, SART1, RDH10, CRYBG2, SRSF3, IRF3, EEPD1, FARSA, ATXN7L2, CISH, ZNF740, CACNB1, RMND1, MPDU1, ADAMTSL1, GNL1, NIBAN2, SSRP1, HNRNPUL2, PAQR7, MXI1, PAFAH2, WASF2, GRIN1, NT5DC2, TRAM2, CMTM6, MRPL52, TLCD1, NFIC, YWHAB, MAPK1IP1L, SMC4, ZKSCAN5, S100A2, KXD1, SAMD1, NR3C1, HDGF, ATP5F1D, KLHL21, KDM2B, PIGV, IGFLR1, MYL6B, TIPARP, ADGRV1, CEP95, ZNF774, CHTOP, CLN8, MTCH1, BSCL2, SEPTIN9, H2BC21, RGS12, PPRC1, CCND2, OLFML2A, PXN, H3C11, EXOSC2, MPHOSPH9, RSRP1, CCDC142, AZIN1, GPAT4, ALG14, MINDY1, PABPN1, CMIP, UBE2Q1, STOM, PPM1B, RAB25, FLT3LG, CNIH2, MYO5A, JPH4, DCPS, CSKMT, CAV1, LYRM2, SHMT2, PIP5KL1, KLF3, KANK2, SH3BGRL3, AUNIP, POLR2G, HAUS4, PPTC7, COX19, DUSP1, GABBR1, ELL, ZNF219, SLC16A5, NFYA, REM2, NUCB1, EEIG1, ELAVL3, PLK3, INCA1, SPECC1L, SRP72, PRG4, NOXO1, UTRN, FXR2, RSRC1, VKORC1, ARL8A, NEDD1, MMACHC, CKS1B, STK16, JAG1, AHNAK, HPS5, ARHGAP23, ATXN1, TARS2, NR0B2, IGF1R, DNAJA4, TBC1D17, LENG8, DKK3, RPL18, COPZ2, WBP4, USP45, SASH1, EIF5A, TULP2, CNIH1, NPRL2, NEDD9, LSM2, NR2F1, ERBB2, BANF1, CCNL1, VWF, H2BC5, AMZ2, MAPK1, MCL1, DMWD, PTDSS1, MOGS, S100A14, TYRO3, NFE2L1, CD248, NFE2, SRRT, PALD1, DOT1L, PYURF, CASC3, STX4, TOX4, PDPK1, IFFO2, ZEB2, SLC38A3, ABCC5, RPL36AL, USHBP1, PLSCR2, TNS1, EZR, GPR84, ALX4, ILF2, ZNF217, SEMA6D, SLC25A25, TESK2, RNF167, ATP6V1G2, CNNM1, UBE2V1, GAS2L1, EPC1, RARG, KLF4, PDXK, MDN1, LYSET, FAM234A, ARMH1, SEPTIN11, LPCAT3, CCDC157, GALNTL6, LY6G5C, MLLT3, CNTRL, LENG9, EFHD2, ST3GAL4, NPTXR, DCAF11, HIP1, NEURL4, GTF2A1, REV3L, MBNL1, CD44, CFL1, SNCG, TUSC2, TRPS1, RAB11FIP3, EHD2, PRR14, LACC1, ACAP1, TECR, DNTTIP1, M6PR, TENT5B, HNRNPL, UNKL, PIK3C2B, FEM1C, YWHAG, PSMC5, RGMB, SUOX, SELENOH, ITPKC, HDAC7, SPTLC2, CTDSP2, ID3, CFAP119, ENO3, CCNI, INPP5K, YLPM1, MRPL53, ENDOU, TSC22D4, DGKA, PRDX1, TRAF3IP2, CACNA2D4, RPL19, TOP2A, TRNP1, DPP6, TUBD1, MYL12A, EIF1AD, PITPNA, SDR42E2, NPLOC4, NRM, SKP2, PBXIP1, STT3B, GNPTG, DDAH2, GSE1, CPLX1, ZHX3, ATOX1, RNF151, H2AC17, PIGY, GPR3, ARMC5, UNC79, NBAS, PNKD, HHAT, NOVA1, XRCC3, NEUROG2, DUSP6, XPO1, ZC2HC1A, LGI3, ASMTL, DVL2, TMEM88, PRUNE1, SKIDA1, PCNX3, TGIF1, SPINT2, JMJD6, NACC1, HDAC4, GPSM1, CCL27, SLC7A7, S100A13, DNM1, FAM177A1, TTC24, XIRP1, MSH5, ZNF394, CBX5, ALPL, SLAMF8, DDB2, PLA2G4A, CDC42SE1, RECQL5, SH3BP5, PLAGL1, GAL3ST3, GPR108, CD109, L3MBTL3, ATL3, ZMYND8, FBXW2, MLXIP, RELA, KLF16, SHC1, NTHL1, MLST8, SDHAF2, CA11, PDCD10, ARID1B, TMC4, SLC4A1AP, POLR3H, UBE2E1, CIDEA, CSNK1A1, RNGTT, BIN3, TET2, GOLIM4, FZD2, HSPA4, RAB1B, NUP210L, ADO, TMBIM1, KATNBL1, TRA2B, RAI1, U2AF2, MADD, PIK3R2, CARHSP1, XPR1, KDM6B, TMEM151A, KIF26B, AHDC1, CTC1, BBC3, GMFG, EXTL3, CCND1, WDTC1, RCOR3, SLC3A2, CHD8, NABP1, BAD, ABCF1, CLIC1, B9D2, C2CD5, DHRS13, PDIK1L, EIF4A1, RARA, AFF1, JPT1, ETV6, RPS19BP1, MTFR1L, LY6G6F, CLK2, TMEM107, CLEC16A, ARRDC4, SNED1, PXK, IPPK, PCSK7, CSRNP1, GATC, MED26, ZNF395, TRERF1, ITPK1, PCF11, SGK3, BCAR1, TAFA5, GAB1, LRR1, CRPPA, DRAP1, SYCE2, PSME4, FAT4, PAM, ANKRD11, MAML2, IGFN1, COG3, KIF21B, TLE3, RNF114, CTDNEP1, TRAF4, ERLN, CHRNE, IFNGR2, CNKSR1, ARID1A, HCN1, AHNAK2, DPM3, CITED2, TGFB1, RFX5, RHNO1, SPHK2, CD52, TCF4, NECAP1, POLDIP3, RHEB, GNAI2, TSHZ2, COL5A1, EGR1, STIP1, DAG1, FOS, TGFBR3, SMAD6, NOTCH4, UBQLN4, PPP1R10, ADGRA1, EEIG2, LOXL2, CDC6, PPP1R15B, MRPL4, FOXO3, DNMT3A, GSDMA, RPL3L, S100A5, CREB3, MOB3A, SCRT1, TCF3, PBX2, UBXN11, SRD5A3, KCTD20, SERTAD1, PAK5, LIN37, GGN, KCND2, CNP, POLA2, RPS8, GNAO1, FOXN3, ABHD16A, ZFYVE21, FOSB, KRI1, METRNL, MED25, ECM1, GIT1, EAPP, DHDH, FIZ1, E4F1, SZT2, MRPL12, CEP85, FBXL15, GRK5, NRP2, TEX2, PPP1R15A, KIFC1, IVD, MGAM, LRP5, ABHD15, EDF1, KCNK9, GARRE1, DND1, OVOL1, HIVEP2, PEPD, TMEM238, ASF1A, PPP1R18

Column: Data_Sheet_1.xlsx-Table_S5-Unnamed_4
Caption: from five different counties/cities (Dulan, Golmud, Mangya, Wulan, and Dachaidan) in the Qaidam Basin (**Supplementary Table 1**)  Click here for additional data file
Genes (400): KLHL27, SPATA17, IPO7, PPP1R9A, KLHL10, RIMS1, TDRD3, CCND3, TECPR2, TUBA1C, NACAD, SOX6, BRINP3, LMF1, PPP2R3A, RNF180, HECTD1, HEG1, CNOT1, STAU2, EYA3, AHRR, EPHA5, EDIL3, NFIB, IGSF23, SOCS7, PRKCA, DTWD2, LRRC49, SNRK, KLRF2, STK33, SYNE2, WAC, PTPRQ, AEBP2, SI, UBC, HS3ST5, TRAF3, NPTN, ERMP1, TFEC, CERT1, SOX5, TEX9, FBXO42, ARNT, LRRTM4, PIGF, RNF217, MAPK10, MGLL, ERBB4, KLRB1, PHACTR2, DYNC2H1, CSN1S1, TRERF1, ADK, UNC13C, CEP170, ASCC3, TBC1D12, ZNF583, RAD51B, SPAG16, CRAMP1, ADGRL3, SORBS2, CNTNAP5, KCND2, UBE2G1, ITSN2, CENPK, RUNX2, TMEM87A, ALB, RAB3IL1, ITGA9, PCDHGB4, GPR180, CNTNAP2, RASGRF2, TRMT1L, SLC9A3, SEMA3A, ZBTB7C, RNF216, SACK1F, MOB3B, TRAPPC12, TBCK, RTN3, HMG20A, RFFL, DCSTAMP, NIN, COL4A3, CBL, SOS1, APP, GABRG3, DOCK4, SH3BGR, PDE1C, CDH13, MAPKAP1, ADAMTSL1, PAFAH1B1, EML4, RYBP, BTAF1, GRM8, DOCK8, EPHA6, IKZF3, UBA2, MRPS5, SETD2, RECK, FHIT, RERGL, CSMD1, ANO6, FAM184A, CTNNA3, VPS54, NMNAT2, SUV39H2, NELL1, COQ7, EML1, FOXP2, BOLL, MAP3K2, TRPM6, TEFM, ZNF407, TMEM117, FBXW4, ZNF829, CADM2, MCC, TOX, TNFAIP8, CDH9, RB1, SETD5, TPST1, PHF14, TXNDC16, CDK13, ADGRB3, ARIH1, UNC79, GPSM2, RANBP2, CPE, ZNF469, NR2C2, CDH10, AMPH, CORIN, FIG4, AGMO, NLGN1, ZPBP, EPS15, CRYL1, FAM227B, TNRC6B, ANKS1B, MCTP1, MYO1A, EPC1, SH2D3A, PTPRT, KHDRBS2, ADGB, CPNE4, HIBADH, PLIN4, SLCO4C1, ZNF667, KCNH5, CCSER1, CHADL, CCSER2, AGL, BMP5, CALY, ATXN2, GOLGA1, P4HA1, CCDC92, HNF4G, GTF3C3, PLPPR1, DSCAM, NBEA, GARRE1, GNS, FBXL5, OXCT1, AP2B1, DHX40, NAV3, AGBL1, EYA4, LRPPRC, GLIS3, TMOD1, CFAP299, PCDHGA8, PHKB, PGAP1, KLHL32, PTGIS, CNTLN, DNAH7, RPS6KA5, MACC1, ABTB3, COX10, FAM193A, ZRANB3, TAFA2, SCMH1, GPC5, ZSWIM6, KIAA1217, GALNT13, NOL4, USP34, SMAD2, NCOA6, LINGO2, TAOK3, SORCS3, RSPH14, TRHDE, PPTC7, THAP12, LRRIQ1, SWT1, KIF27, STXBP5L, ARID1B, DNAJB11, UBR5, KIAA1328, SEC13, ADAM32, NDUFAF1, FCRL5, BDH1, NCAM2, EFCAB5, BORCS7, KYNU, CABCOCO1, RANBP17, FAT4, RALY, CSN3, THSD7B, KAT6B, SBNO1, KLRD1, RPGRIP1L, DCAF7, NCOA1, CAMK2D, CPEB4, MED6, NAALADL2, LRP2BP, PTCH1, ARMH3, ABI3BP, PCDH9, HDAC9, LUZP2, UVRAG, ZNF804A, DPP10, RALYL, PCDHGA2, YLPM1, USH2A, GCKR, EPB41L2, CACNA1B, PPP2CA, DNAJC1, FOXP1, RYR2, CTNND2, TIMM23, NEGR1, LAMA2, ARHGAP32, LHFPL3, PRIM2, TTC6, SCHIP1, CA10, ME1, ADAMDEC1, AGTPBP1, STAG1, PCDH15, FCHO2, GADD45GIP1, OSBP2, DCLRE1A, GRID2, MLLT1, GTF2IRD1, GNAI3, SQSTM1, OXR1, NEDD4, TMEM225B, CNTN1, NINJ2, DUSP22, GALNT9, TPK1, GNAZ, GABPB1, CLIP1, ELAVL4, ARHGAP26, PTGFR, HCN1, NLK, LCOR, DPY19L2, DPH6, TECRL, EXD3, CCDC39, KLHL1, MPHOSPH9, CARS2, CDKAL1, KCNH7, IREB2, TIPE3, LRRC69, TNFRSF13B, HRH1, CTBS, FANK1, TNRC6A, SUPT3H, GPC6, NCKAP5, BRAP, NUSAP1, PROX2, SND1, RBM27, NSMCE2, IFT172, PREX2, KCNIP4, EBF1, LARS2, RERE, NRXN1, COL4A4, ZC3H7A, PIK3R3, KCNT2, METTL15, MED13L, WNK2, PARD3, ATXN3, PDGFRL, HS6ST3, FANCL, DIP2A, DNAI4, AGBL4, DPYD, ENAH, PPFIA2, MCMBP, SLC24A2, KIAA2012, TCP11, MGAT4C, SHPRH, GRIK1, MORC2

Column: Data_Sheet_1.xlsx-Table_S6-Unnamed_4
Caption: from five different counties/cities (Dulan, Golmud, Mangya, Wulan, and Dachaidan) in the Qaidam Basin (**Supplementary Table 1**)  Click here for additional data file
Genes (553): DLG2, CAMKK2, ZBTB37, OSBPL5, OLA1, GRM8, KCND2, DYRK1A, RIMS2, KHDRBS2, TNRC6A, ADGRG7, SMARCA5, DHX40, NCAM2, ALCAM, RFC1, CDC20B, PCNX2, SH2D4B, RASGRF2, GPC5, POLI, ATF1, CNIH3, STK33, TRIQK, SLC6A16, NELL2, KCNH5, ANXA10, EPHA3, VWA5A, GUCY1A2, NLRP9, ADAMTS12, STXBP5L, OXR1, ADAMTSL3, RNF122, CEP152, GRM7, PDE7B, NFIA, GALNTL6, CACNA1B, CSMD1, LRCH3, GRM5, EGF, GRIP1, NDC1, CCDC171, GBA3, LRRC4C, DNAH10, COMMD1, ARPIN, CPPED1, EXT2, LRRC7, CFAP61, ENPP6, KCNMA1, TAFA2, BICC1, XRCC4, CERT1, CDH9, ERBB4, NTRK3, BCL2, KLHL27, METTL15, GPR180, FAM135A, EYA4, NOL4, NRAS, ENTPD7, PACRG, IFT80, PTPRC, CCN5, APLF, XXYLT1, SLC7A2, AAGAB, SLCO4C1, CDH10, JAK2, XPNPEP3, ZNF106, GDAP2, PCDH9, DNAH12, CCSER1, SPATA17, SOS1, MED13L, GRM3, SYCP1, DNM3, PTPRT, CTNNBL1, TOP1, ADAM32, LYST, CKAP5, NXPE2, FZD3, ASIC2, CADM2, EFCAB5, HS6ST3, ADGB, PPFIA2, ASCC3, MCC, MAP7, CNTN5, TMEM236, CCDC18, SH2D3A, VEGFA, OR5K4, CDK5RAP2, FBXO36, YWHAE, TSPAN11, TLL1, PCSK7, ACSM3, AADACL3, VPS13B, ADAM12, SRGAP1, CFAP91, SLC14A2, TRHDE, TMEM132D, CENPK, AMPH, DPYD, AGBL1, LGSN, PRLR, TTC28, LUZP2, ANTXR2, MGAT5, FBXO16, TRAPPC12, KIAA1328, GPR149, DPEP1, TCF4, DSCAM, EXOC6B, PDYN, AGMO, NCKAP5, POU6F2, PLIN4, DPP10, EXD3, RGS21, N4BP2L2, DAB2IP, CDKL1, RPH3A, HEPHL1, RNF217, ROBO1, PTEN, SLC30A9, RYR2, LINGO2, CCDC192, NKAIN2, KATNAL2, TBX5, VPS41, LEKR1, ADAMTSL1, SLC4A10, SLCO3A1, TP63, CTNNA2, GPC6, DTWD2, GTF3C3, CNOT4, CCDC178, SLC41A2, DMXL2, LSAMP, FSTL5, CYP2C19, KLRB1, KAT7, GSTCD, CFAP299, DTHD1, CFAP161, ITGA9, OTOGL, DCAF8, FAM227B, DTNA, MAPK6, ZNF536, KIF27, CDYL2, FCRL5, AIM2, VPS13C, DEFB115, ANKEF1, STPG2, ERMP1, TRPC1, NAALADL2, AMPD1, DOCK8, CCDC39, MACROD2, UBR1, CDH13, BRCA2, COL4A4, GRIK1, FOXP2, DNAH8, DOCK3, RASAL2, NBEA, RGS6, NALCN, RTKN2, STXBP6, TRMT9B, SEC24B, NRXN1, RFX3, EML5, TIPE3, C1GALT1, ARHGAP26, EPHA5, NELL1, KYNU, SHISA9, CNTLN, VWC2, CA10, EPHA6, SI, FAM186A, NAV3, SRBD1, OTUD7A, CPNE4, ST7L, TFAP2D, WFDC11, AGPS, CDH18, ARID1B, ZFPM2, SLC39A11, ANK1, RIMS1, PHF14, GLT1D1, HNF4G, ODAD2, PHYHIPL, GALNT13, CORIN, SLC44A1, CASQ1, SYT10, GXYLT1, SPATA1, ADGRF1, GRID2, TNKS, WDFY4, AGBL4, PAK5, CSGALNACT1, SLC15A5, RERGL, ST6GALNAC3, SAV1, GLI3, TBCCD1, ALB, MLLT10, CNOT9, PDE11A, HPSE2, ACER3, AGL, SPATS2, ADGRE3, DGKB, ARSK, COG7, TMEM117, LRRIQ1, COL14A1, SMAP1, COL21A1, NLGN1, LRRTM4, WDR19, PEA15, UBE2B, ALK, CNTNAP2, RNF111, KCNU1, PARD3B, RXFP1, HERC4, TMTC2, STMN2, FIG4, PPM1L, PKHD1, CALCRL, EPB41L3, SKAP2, OSBPL9, SEMA3E, SEMA3A, GLG1, RBMS3, STXBP4, BTC, TAOK3, KCNT2, DNAJB7, ADK, MECOM, GLCE, CTNND2, CAMK4, ARHGEF26, MAGI2, USP32, CRYL1, TMEM67, TDRD3, CARF, SLC10A7, UNC13C, RGS22, LRP6, SOX5, ATRNL1, GRIN1, MALRD1, ATXN1, CNOT1, SCP2, HACD2, TAFA1, SPATA6L, USP15, IFT74, SORCS3, CAMK2D, REEP1, DCHS2, MGAT4C, KIAA1217, UBA2, TNFRSF13B, RALGAPA1, CNTNAP5, PCDH15, ATM, ME1, PTRH2, BAZ2B, TERB2, CCDC7, GALNT17, FCHO2, HS3ST5, BMPR2, RGL1, INPP4B, TIPRL, CTNNA3, ERO1A, HDAC9, DIPK1A, WNK2, ARHGAP24, LRRC69, EVI5, MEIS1, GTF2IRD1, BRINP3, TLK1, LAMA2, MYO5A, VMP1, DRD3, KNL1, LHFPL3, KSR2, ZFYVE9, TINAG, DENND1B, DNAH14, MAPK10, SLC16A7, DRC8, GALNT16, CALD1, ZRANB3, TTC6, SOX6, PDGFRL, ZBTB7C, PIBF1, LRRK2, PI3, CFAP77, SV2B, P4HA1, USH2A, HORMAD1, NTM, ADAM10, PGM5, EBF2, RANBP17, CNTN4, FSIP2, VWDE, SCHIP1, MDGA2, ZPLD1, UNC79, DOCK5, MGLL, ELSPBP1, ZDHHC6, DCDC1, SPAG16, LMNTD1, KRT222, ROBO2, NMNAT2, GKAP1, VPS13A, SCMH1, KLHL1, KLRF2, PAK1, CDK14, COL5A1, DOCK7, RNF180, ELAVL4, CAMSAP2, JAM2, TUSC3, LARS1, FHIT, RHOT1, DOK6, ACOXL, ADGRL3, MYT1L, IPO11, AADACL4, THAP9, PDGFD, COL5A2, NEGR1, TFEC, MMP16, GLIS3, GRIK2, DNAI4, TBK1, PRR16, RBFOX1, AMTN, RNF220, CDK13, ADCY2, CATSPERB, WWP1, TXNDC16, AXDND1, GFOD2, PREX2, CLTC, ZNF385D, MMRN1, CTBS, CFAP70, CSDE1, NAPG, REEP3, ANK3, DLG1, CNOT7, ZNF654, MEIKIN, TMEM132E, CCDC198, ADAM2, VTI1A, NCOA1, SH3D19, ZPBP, DOCK4, SUCLA2, THSD7B, ZNF469, TRPS1, OPCML, DIS3L2, SPIRE1, ZMAT4, ADAM9, KCNH8, SHCBP1L, STAU2, KCNQ5, DYNC2H1, TMPRSS11D, UBC, EDIL3, ATP10A, GABRG3, TTC29, LRRC3B, JPH3, PDE3A, VAV1, XTBD1, BMP5, PIK3C2G

Column: Data_Sheet_1.xlsx-Table_S7-Unnamed_4
Caption: from five different counties/cities (Dulan, Golmud, Mangya, Wulan, and Dachaidan) in the Qaidam Basin (**Supplementary Table 1**)  Click here for additional data file
Genes (76): DNM3, CDH10, MGAT4C, CSMD1, CDH18, LINGO2, PCDH9, GPR149, TMEM132D, EXD3, CILK1, DPEP1, SYT10, HS3ST5, MGLL, SPAG16, DYNC2H1, FSTL5, TLL1, COG7, VPS13A, VPS41, EDIL3, STAU2, NRXN1, AP1B1, TAFA2, CPNE4, GPATCH8, DENND6A, ZNF804A, ASCC3, RNF122, METTL15, KLHL1, DSCAM, WNK2, RGS21, CCSER1, TNRC6A, KYNU, RERGL, GRID2, MAPK10, NKAIN2, GALNTL6, CTNNA2, TOP1, TEFM, ADGB, DTNA, DNAI4, KIF5B, LRRTM4, NAALADL2, RECK, BRINP3, PCDH15, CFAP299, PLIN4, KHDRBS2, CTNNA3, RYR2, CNTNAP5, CTBS, CEBPZ, DPP10, TNFRSF13B, TRHDE, MMRN1, EBF2, ERBB4, GRM3, ELAVL4, BCL2, GSTCD
